Paper: PMC4203002
Gene lists read by software from the paper's tables and supplementary files (Rummagene). Names were converted to human gene symbols, whatever the organism studied; row order is not kept.

Column: tp201468x5.xls-Supp_Table_2_-_SNP_List-Supplementary_Table_2_SNPs_identified_from_the_literature_and_included_in_the_study
Caption: Click here for additional data file
Genes (54): ARHGAP15, ESR2, NANOGP8, BDKRB2, GRIP1, OPRD1, NGFR, CCK, ESR1, COL4A5, MBOAT4, NCAM1, PREB, CNTNAP2, NLGN1, PRKAR2B, PDE4D, CNR1, NEUROD1, NCAM2, TPH2, NTRK3, COMT, BDNF, GABRG3, GLRB, EFNA5, TOX3, HTR1F, NTRK2, DRD2, DLGAP1, FAAH, SPATA17, CUL3, CTNNA2, CSGALNACT1, NSG2, SYT12, SPATA13, MEIS2, FAIM2, PIK3CG, CNTN5, NETO1, DRD4, HTR2A, ARVCF, SLC1A1, HTR1D, SYN2, IGF2, GRIK2, PPP3CA

Column: tp201468x5.xls-Supp_Table_3_-_control_eQTL-Unnamed_8
Caption: Click here for additional data file
Genes (36): SYNE1, NBPF1, CUL3, EYA3, CLCF1, SLC25A1, AP1S3, SYNE2, CGGBP1, RBKS, SYN2, SAMD3, LUZP1, RARS2, ZDHHC11, NDUFV1, HTR3A, PBX1, ESR1, CDC45, LDLR, RGL3, ABHD1, RANBP1, DGCR2, ARVCF, CCDC34, PHACTR4, RCC1, NTRK3, DRD2, EMILIN2, TMEM200A, RACGAP1, TGFB2, SLC1A1

Column: tp201468x5.xls-Supp_Table_3_-_control_eQTL-Unnamed_14
Caption: Click here for additional data file
Genes (19): DRD2, BDNF, HTR1D, ESR1, SYT12, CNR1, ESR2, HTR1F, NCAM2, SLC1A1, FAIM2, COMT, DLGAP1, OPRD1, NTRK3, PREB, ARVCF, SYN2, CUL3
